Paper: PMC7858559
Gene lists read by software from the paper's tables and supplementary files (Rummagene). Names were converted to human gene symbols, whatever the organism studied; row order is not kept.

Column: 10875_2020_932_MOESM2_ESM.xlsx-Mono-gene
Caption: signaling pathway” (GO:0060333) displayed a fold enrichment of 27.4 in monocytes, 14.1 in M0, 1**5**  (XLSX 342 kb)
Genes (167): FPR2 JCHAIN PPIF EPHB2 ANXA3 C6orf47 IFI44 IFITM1 AIF1 B2M CYP4F22 BPI AP2A2 PPFIA4 AGPAT1 SNAI1 LILRB2 OAS3 LILRA1 PTPRM ISG15 LAIR1 CXCL2 CXCR4 HLA-A CAMP NFIL3 GZMB IFIT1 CD24 MICA PDE9A TBC1D3D LAP3 IFIT2 RPS4Y1 ARL4C FOLR3 SERPING1 GIMAP7 PPP1R11 PER1 GTF2H2 FCGR1A G0S2 PTGS2 OLFM4 RPS9 CES1 SERPINA1 HLA-DRB3 CTAG2 PTGDS SASH1 HSPA1A ID2 RGS1 C3AR1 THBD CAMK2D MMP25 OASL LILRA6 VPS52 NIPA2 DEFA3 LGALS3BP ANPEP ICOSLG PBX2 ADK SEZ6L FAM3D CKB HLA-DMB HBEGF CTSG CENPM DDX11 LILRA4 APOL6 LCN2 CLU ZBTB22 ID1 MICB FFAR2 MXRA7 IL1B ARRDC3 PPBP DUSP2 LGALS2 GABBR1 CCL2 PFKFB3 ANKRD22 PRDM1 FCAR MED16 MT2A HBG1 LMNA POU2AF1 SIGLEC1 LDLR TNFAIP3 APOBEC3A_B PLD4 WDR46 KLF10 HLA-DRB1 KLHDC7B TMTC1 MUC1 GPNMB CEP20 NBPF3 HLA-DQB1 HLA-C GSTT1 ITGA2B WDR81 PLEKHA5 HLA-DRB4 ATF3 CSGALNACT1 PID1 TRIB1 HLA-B LILRA2 C4BPA CD83 ADM TENT5C EPSTI1 NR4A1 THBS1 GPANK1 CDKN1A SLC38A1 IFIT3 PDE4B SLC39A8 CMPK2 HLA-F IFI44L PTX3 FGFBP2 CLEC2L ITM2C HLA-DRA VNN1 GNLY FCER2 CX3CR1 MRPL45 PROK2 HFE PADI2 GATA2 TNFAIP6 LILRB1 IFI6 S100P HLA-DQA1 NECTIN2

Column: 10875_2020_932_MOESM2_ESM.xlsx-M0-gene
Caption: signaling pathway” (GO:0060333) displayed a fold enrichment of 27.4 in monocytes, 14.1 in M0, 1**5**  (XLSX 342 kb)
Genes (321): SPATA13 OLFM2 VAT1L ABLIM1 COL22A1 CHRD HLA-DRB3 MME AIF1 MRPL45 POU6F1 CEP20 PROC CLEC4F B3GALT4 SECTM1 MICB LAYN ANO5 CCR2 DKK2 NT5C3B BIRC3 ATP9A LIPG GSTT1 TRIM27 ZNF415 KGD4 TCN1 APBB2 IL36R IGSF3 CTAG2 ETS1 MYRF C1S CREB3L1 FSCN1 SERPINA1 CCL19 SORBS1 CES1 CBS RPS4Y1 MCEMP1 MARCKSL1 CD300A GPANK1 ALDH1A2 HIP1 KLRF1 TAP2 CAMP KLK1 MTCL1 PPBP PLAC8 C6orf47 LAIR1 UTY TIMP3 CD180 ETNK2 TACSTD2 BIRC7 LYNX1 FCER2 MMP7 HLA-DQB1 TADA2A RETN BEAN1 CCL1 SLC29A3 SCD5 SCN9A NAP1L4 HLA-DRB4 FAM135B CLEC6A CCL18 OVOL1 LSR SYT7 HR SIGLEC12 CCHCR1 OLFML3 ADAM12 VCAN H2AC17 CD209 SLC7A11 CDC42EP1 AGPAT1 COL7A1 HBG2 SLC38A1 HLA-DQA1 MS4A6A PRR15 LILRA2 GPD1 PHETA1 ALPK3 RPS9 CTSK SERPINE1 LILRB4 HLA-A S100A8 CD1A PAEP ICAM3 TDRD9 HCAR2 PWP2 TCF7 NFE2 CXCL5 ADGRD1 IGFBP2 OLIG2 RGS16 HAPLN3 SMIM24 TOP2A HBB TRIM26 RPH3AL PODXL SLC39A10 HLA-DPB1 PATJ MARCO PKIB SLC24A4 NRCAM SERPING1 CMKLR1 GSTM1 HFE INAVA STMN1 CHDH SMAD3 CCL22 CLDN1 CHIT1 S100B CSRP2 CA11 PLEKHF1 MYO1B CLEC5A KHDRBS3 GJB6 OTOA PALD1 PRUNE2 IL1R1 PPP1R11 TUBB EREG LILRB1 KIAA1755 LRGUK HLA-DMA LY86 TMEM176B TEAD3 THBS1 PARM1 PID1 LILRA6 MED16 TBCEL ALS2CL HLA-C NLRP2 C9orf57 CDH23 TRIB3 NOTCH2NLB MRGPRF C1QA TRIM31 CYFIP1 FA2H UNC13A DYSF ICOSLG TIMP1 FANK1 F13A1 ST6GAL1 TMTC1 ADAM19 NCAM1 RASA4 MOCOS CEP112 NBPF3 PDXDC1 P3H2 PPP1R16B NR4A3 HLA-DMB PADI2 CD1E FN1 SLC12A8 CSNK2B CAMK2B PTK7 CCL23 SEMA6B GTF2H2 PLCL1 WDR81 CARS1 CST7 OCM ROBO4 NDRG4 C1orf115 CCDC74A TNFSF13 RAI14 MMP2 TPST1 MXRA7 PRAG1 CCR6 TIFAB SLC7A8 HES2 MMP8 KRT79 ADAMTS14 CD93 APOC2 AP2A2 TNC POLR1H B2M SYNGR1 ADGRG1 SH2D3C SLC6A7 AREG PTGDS TDRD3 DGCR6 NFATC2 MICA RNF5 JAML CIRSR CRIP1 CX3CR1 LOC107984142 CCL7 VPS52 CD226 HLA-F SIRPB1 PKD2L1 MYO1D ASGR2 NSF ST18 CCL17 KANK4 WDR46 DUSP14 IL1R2 RET ANKS1B IDO1 FANCE ARHGAP6 LOC105379554 MCOLN2 CLEC10A SERPINF1 HPGD HLA-DRB1 CANX MEP1A NINL HSPA1A RRM2 LGALS2 HLA-DRB5 VCAM1 HSD11B1 FCN1 OAS3 DSP ANKRD22 PRDX2 TESPA1 SLC35F3 FAM3B SLC35F2 CDH1 CH25H BPI LST1 DDO NOP53 AP1M2 STEAP4 LAMP3 IRF4 MMP12 HLA-B PGBD5 IL1B

Column: 10875_2020_932_MOESM2_ESM.xlsx-M1-gene
Caption: signaling pathway” (GO:0060333) displayed a fold enrichment of 27.4 in monocytes, 14.1 in M0, 1**5**  (XLSX 342 kb)
Genes (262): PDXDC1 FOXP1 ATF6B TCF7 CRABP2 LGALS2 ACHE IL1A TMEM114 ZFP36L1 PLCL1 IGSF3 CCL23 SLC11A1 UBD HLA-B HLA-DRB3 GPAT3 IRF7 TRIM26 TCL1A KLHDC7B NFATC2 WDR81 TBC1D13 IGFBP6 CCL2 PLEKHG1 CCL13 PRR5L CCL3L1 CST7 HLA-DRB1 SLC28A3 LRRC1 PRSS3 TOMM34 CRIP1 SLC7A8 FZD1 RPS9 CD200 FERMT2 PADI2 SNX7 ME3 MT1F CYP7B1 CD52 TNFRSF12A KCNN1 FSTL1 AXL SYNPO LAIR1 THNSL2 WDR46 MICB CCL18 HBEGF TIMP3 SERPINF1 ANXA3 NINL ADAM19 LIMCH1 PRDX2 SPINDOC TNFSF14 LSR CD1E MND1 TMTC1 CASS4 UTY LST1 CD300E GATA1 DHCR7 KCTD12 CTAG2 COG5 RGS2 TRIM27 NR4A3 HCAR3 FOXO1 NIPA2 TESPA1 PPP1R16B KANK1 TRIM31 APOBEC3B DDX11 IZUMO4 STMN1 TBC1D4 ABCC4 CAMK1G MRPL45 B2M HSPA1A ZBTB22 SELENOM PGA3 SLCO5A1 LAD1 MAP1A SYNPO2 CHIT1 RGS1 CFB MBOAT2 LILRB1 GSTT1 KANK4 SYP VNN1 FN1 FSTL3 GSDMB GP1BA AP2A2 IFI44L CDCA5 EBF4 GIPR ANXA6 KCNK5 PPP1R11 EHF ZBTB32 NET1 FADS2 IL1B NBPF3 TFF2 IL1R1 PTGDS SERPINA1 TBC1D3D DLL4 HLA-F ANKRD33B MAP7 RGCC FASN S100A9 ERG28 HLA-DQA1 HLA-DMB LILRA6 SLC15A2 PHETA1 MTUS1 OLR1 TFF1 CAMKK1 CYFIP1 NSF JAML ZC3H11D CCL19 INHBE TUBB2B VAT1L CBS TNFSF15 CXCL8 FLT3 HLA-DRB5 CLIC2 SESN3 PRUNE2 VPS52 HCAR2 AP1M2 SIRPB1 HFE MICA TTYH2 HLA-C MAPK11 CLEC4F MED16 HLA-DRA MYL11 SPRED2 MVD LPL DENND2B AGPAT1 TSPAN13 HLA-DQB1 CLIC1 TRAF1 NAA25 HLA-A JCHAIN LILRB4 RAP1GAP FGL2 ANO9 LRRC32 NEFH LILRA2 CCL20 RPS4Y1 CCL7 GFI1 TIFAB TMEM131L ZNF366 MAPKBP1 MZB1 DES GKN1 ARL4D B3GALT4 MAP2K5 SDS OSM MAK SLC1A2 TMCC2 IGFN1 MMP12 ID2 PSD3 ICOSLG NDRG4 HOMER2 FCGR3A MMP7 GJA4 BIRC3 LOC391322 LIPF ZFTA CCL17 JAKMIP2 OVOL1 COL22A1 PDGFRL S100A8 OCSTAMP GKN2 PRR20G OR2I1 DIRAS2 TUBB2A DHCR24 ORMDL3 ITGB3 FSCN1 TNFRSF18 HLA-DRB4 RHOV RASSF2 CFAP161 GPANK1 TNFRSF4

Column: 10875_2020_932_MOESM2_ESM.xlsx-M2-gene
Caption: signaling pathway” (GO:0060333) displayed a fold enrichment of 27.4 in monocytes, 14.1 in M0, 1**5**  (XLSX 342 kb)
Genes (1672): SASH1 SLC11A1 PTAFR C11orf24 MREG ATF4 MEF2C STK17B MXRA7 TNFRSF10A CD93 KCNG1 CHD1L EFR3B TPD52L1 FCGR1A MAP7 KREMEN1 LOC107984142 RAMP1 PTCRA JAML IFNLR1 H2BC8 FGFRL1 GPCPD1 MTCL1 VCAN PCSK5 TRABD2A MME TIPE1 CNOT12 SEC14L2 LRRC32 NUCB2 IL16 ITPRIPL1 ISG15 NOTCH3 SKI LAT DCLK3 NOD2 DAXX INSIG1 CDKN1A SEC31B PKD2 SIN3B SERPINE1 SEMA3A LTBP3 DIRAS2 PLB1 HLA-DQA2 SERPINB6 AOC1 MAFB TNFSF15 OSM GGT1 XPNPEP2 GYPC FAM151B PIK3AP1 ESPNL HSD17B14 PRG3 FRAT1 PHKA1 KCNMB1 ADCK2 VIT DOCK10 CXCL3 MYO1B POU6F1 GOLGA8N HSPB7 PLEKHF1 SNAI3 PLCB1 TCF4 IL1RN CD300LF SEL1L EHD2 WWTR1 C1QC LMNB1 LGMN HS3ST2 KDM5C TMED3 PLK1 ICAM3 TBC1D10C SLC49A4 RPSA2 AKR1E2 KIF11 SLC16A10 BTN3A2 UCP2 CLDN1 PNMA8A SOX8 DDIT4L VSIG4 LOC102725035 CCR2 METRNL DNASE1L3 PANX2 LIF FRY PIM1 ARHGAP6 DEMA1 OXR1 GTF2H4 GPR137B PTPRM GTF2E1 POLR1H PCOLCE2 LAMP1 PTGFRN AP1S3 GIMAP7 SLC39A6 PTGER4 NET1 ITGB3 GRHL1 NR4A1 DGKZ CSF3R VMAC BIRC7 ARL5A MMP7 ITPR1 BUB1 CD1A TTLL4 TEAD3 MERTK ANKS6 CANX RPS26 H3-3A RBM11 HOMER2 TTC9 LHFPL6 PLEK COL22A1 PLCL1 LARGE1 LPCAT4 SLC28A3 MAFA ABCA7 TBC1D4 AHI1 ABR KLK1 COL27A1 HMGCS1 DMWD LY9 TSPAN7 HBB PADI2 FGL2 LRRC34 MMP2 ADRA2B MFHAS1 CASP1 P2RY13 SLC9A2 ADAM8 NBPF14 JAKMIP2 PHOSPHO1 BCL3 TM4SF1 CLU PLXDC1 ANLN GLB1L2 NLRP3 PTPRU WDR46 ELAVL4 CYRIA GLIPR1 DIRAS1 NEDD4L LDLR CAVIN3 LAPTM4B DRC8 SPHK1 SESN3 ALAS1 LRRC61 EVC ARC EPHB2 ARAP3 TCF7L2 FBN2 CRIP1 GBP4 HDC HLA-DRB3 ERRFI1 VWA5A FADS1 BCAM AURKB MAN2B2 BABAM2 CLIC1 CPD ATP8A1 FCER1A COL6A1 CHPF DKK2 ALS2CL SMAD6 NCK2 TAPT1 RASGRF1 PIK3C2B TTC39B FN1 GCHFR CELSR1 MMP10 RHBDF1 NUP210 EFNA1 GP9 CYTL1 KCNJ15 SERPINA1 DNASE2B FADS2 CHRD RELB GLUL MTUS1 LRG1 NFKBIE NECTIN1 DENND2B CD226 UPK3BL1 YPEL3 NCF1 RALGAPA2 ALDH1B1 RBM38 SLC46A2 PHGDH SULT1C2 SIDT2 NINL CPEB1 DHRS2 EPB41L1 CDKN2A SIGLEC5 MCM7 NBPF3 ITGA4 PCSK6 AFDN FSCN1 PWP2 SEMA3G RTN1 MCOLN2 SERINC5 CARMIL1 SCRN1 RFX8 PNRC1 GLT1D1 SYT6 PTPN13 APOC3 MRPL45 UCHL1 MMP25 CARD16 HDAC9 IL1R2 MMP8 TXNIP TRIM27 DGKQ BPI COBL HLA-A SIGLEC10 CD22 B3GLCT ADAM15 CDA PGA3 PRSS21 NPPC PGD SLC43A2 CEBPG DAPK2 MAF GATD3 WFS1 IL32 NRIP1 APOC2 ITGA3 IL1B HS6ST1 TMEM37 HCAR3 SHTN1 FOXP4 SLC3A2 GIMAP6 FST NCR3LG1 HELZ2 CHCHD7 CXCL2 NCKAP1 MLLT11 GOLGA7B CPED1 DCHS1 TRIM54 TFF2 GRAP2 ZFX FOXD2 CBS RAI14 CCR6 CRHR2 UNG ATP8B4 ZNF710 SNTB1 ARMCX2 CCDC85A ZNF154 CSF2RB CDK14 ITGA2B GATA3 HAPLN3 CHST2 KALRN DTNA SPOCD1 CEP55 HAMP HEG1 BIRC3 PM20D2 CCL28 RTL10 OAF EXT1 NOTCH2NLA GZMB PTK7 SATB1 RAP1GAP PGGHG ZNF117 CD1E CDH23 SEPTIN4 STOX2 ADAMTS14 CDR2L LPL FOXO3 IGSF6 PAPSS2 ATP2B4 ZFAND2A LAIR1 TRIB2 FAM89A ANO5 MYH9 LILRA6 LDHD PLEKHA5 LIMS2 FRRS1 SOBP SLC12A7 IL36B NMRK2 RGS16 PHF1 FYCO1 HSPA1A MUC1 MEP1A MAP4K2 SLCO5A1 AIF1 PALD1 ODF2 STUM TIMP3 SLC36A1 HMGB2 STON2 PHLDA1 DNASE2 RNASE1 USP31 C1QB AGPAT1 TAGLN3 CD300A PFKP RNASE4 ADAP1 TFF1 ABCB6 CHIT1 GP1BA TUBB2B ADSS1 JMY MEIKIN KLHL30 FPR1 SH2D3C FAM110B AGPAT4 TPSAB1 RGL1 SLC51B NIPAL2 CCND1 PROC TMCC2 EIF1AY HIVEP3 PARM1 SLC1A5 HBG2 TSPAN8 SLC47A1 PSMB8 DDB2 DNAJB13 GPC1 TRANK1 ACSM5 NLRP1 CD109 CLEC5A CCDC9B ATP8B2 CYP2S1 NCAPG2 ZBTB7C PDE3B CTSH PLS1 DDAH2 RHOF DOCK3 PRAM1 IL1A ZFY EML4 EPX OAS3 LIPG CITED2 ALDH1A1 DPYSL2 SACS LSS HHLA2 AARS1 PIGR LAT2 MACC1 CKB CYP19A1 TOGARAM2 TACSTD2 LAMP3 SGPL1 VIPR1 NRSN2 SLAMF6 ADAM12 TSPAN13 SLC35F2 CPEB2 FER1L6 MFSD6 TSGA10 CLCN4 TMEM114 MFGE8 HTRA4 PLXNC1 MED16 LMTK2 TPM1 SAMSN1 CCL3L1 GPAT2 IGF2R HLA-DOA PIK3CG DHCR7 TEX2 AFAP1L1 PLA2G6 SEPTIN10 XIRP1 MX2 RASAL1 TRIM9 AQP3 C1QA GSTM1 RNASET2 TP53I3 CCL2 SLC6A7 SOX12 REL HMMR ZNF703 ETS2 PRSS36 CRABP2 TDRD9 TLE1 TCN2 CD200R1 BHLHE41 ETS1 TXN SDC3 ITGAL MTSS1 PTDSS2 MAP1A SCIN FLRT2 PLAU OAS2 HRH4 SIPA1L2 RASA4B EPDR1 IGSF3 BLM USP53 SRGN EPS8L2 ALDH1L2 CLEC4E EPHX4 TNFAIP3 PDZRN4 GIPC3 C7orf57 LOC105375112 C6orf47 UGCG RET VNN2 PSTPIP2 NPAS2 PTPRF SYNE2 NDRG2 PPBP NDP SC5D RSPO4 AK5 CENPF PRKX ADAM19 MSI2 CXCR4 CD180 ASGR2 UST RHBDL3 DCLK2 PDE6G ADORA1 RPS9 MVB12B SCN9A PNPLA7 HIP1 H1-0 QPCT LZTS2 MT1E CDC14B SMIM14 SHROOM4 FAM13B PGBD5 HCAR2 EGR3 INAFM2 CCL7 NEMP1 SHPK CUBN TNFRSF11B PATJ CD276 MSC TUBB4A FABP5 NUPR1 ARL4A DDIT4 MYL9 H2AC13 BIN1 PPP1R14A ZBTB22 OVOL1 B2M CHST13 CERCAM MID1IP1 NRN1 IFI44L FHL1 RRS1 PPP1R16B CDKN2C SPESP1 MCM4 DMPK TOP2A FLT3LG SERPINF1 PPARG RNF149 CYTIP ALOX5AP CCL8 SYP ZNF185 PYCR1 FASN DSP IRAK3 TUBB HSPA5 VPS52 INHBE SEL1L3 HSD11B1 CHDH CTSB IFI44 CD37 PODXL MELTF SLAMF9 SLC38A1 TROAP MSR1 CBX7 LMO4 TNFRSF11A LINGO1 SCARB2 HBEGF CCL24 ARPIN SOWAHC HS3ST1 OCSTAMP KCNMA1 MYLIP ZNF395 FOXD4 TIMP1 FAIM2 CFH CAPN14 MARCHF2 PLXNB2 TRIB3 MGLL HHIPL2 RPP25 PFKFB3 SIRAL2 TRIM55 AFF3 MICAL2 FRAT2 ADCY9 OLR1 SLC7A11 ZDHHC19 DUOXA1 SYT7 CORO2A MTMR1 KRT79 WHR1 WWC3 H3-7 DDX3Y POGLUT3 CD1D IGFBP6 PKIB CTSF NPIPB15 FABP3 SORBS1 FCRLA CHST3 SLC25A25 SPP1 POP1 SLC1A2 TREML2 ARAP2 REEP1 CXCL5 TMEM176A SCD ADGRB1 GEM FANCE LOC728392 GOLGA8B HPGD NOTCH2NLB CERT1 TNFRSF18 TRIM63 FBXO31 C5AR1 CYBB CSGALNACT1 TMEM91 CACNA1D SLC12A8 RRAGD TPCN1 MYADM TYW1B LILRB1 NATD1 ZNF586 CHI3L2 ITPKB TLR5 ARHGEF28 ADAM10 HLA-DQB1 RFX3 EMP1 SLC8A1 SPTBN2 ATF5 ZNF334 PMS2 MUCL1 PDGFB USP2 CRH ELOVL7 HLA-DRB5 CYYR1 CAVIN1 AMIGO1 STK38L ICAM2 SLC38A2 GSTM3 MARCKS PRPS1 CARS1 IFITM2 CCDC88B CCL26 CLEC4F MMP1 HES2 GGT5 MRGPRF CXCR2 SLC45A4 MYO6 ALOX15B HES6 NABP1 EDN1 IL17RB NMT2 PYROXD2 TLE5 CLEC12B CHD3 TGFBR1 CCR7 PIK3R5 KIF21A HEXIM1 BCAT1 FEM1C SCRN2 BCL2A1 GAL SLC1A4 F13A1 UNC5B VSTM4 RASSF4 MVD DIP2C TNS3 TFCP2L1 COL9A2 SIRPB1 NIPA1 RESF1 ARL4D PRKCH GALNT6 CNNM4 CD59 GATA2 SIGLEC11 NINJ1 CLEC4G CLEC12A SLC6A16 CD300LB RAB7B SLCO3A1 GLRX MTHFD2 TBX21 HCST SYTL1 SH3BP4 RSAD2 ANK2 HMOX1 DYSF CTSK CCDC69 CMKLR1 RPS4X FILIP1L COPZ2 POFUT3 EHF PRKCA SLC9A5 CEP20 CALM3 C3AR1 CLEC1A USP9Y CCRL2 C16orf54 STK3 OSGIN1 HRH1 BTN3A3 CLEC10A TNC EGR1 TWSG1 ADM2 WNT5A FBXL13 KLHL24 TBCD QSOX1 CMBL AMBRA1 MCEMP1 LOC391322 LYST ETHE1 RAD17 DACT1 FA2H PTGER2 ROGDI STAC PRRC2A CAMSAP3 KIAA1671 C1orf115 LOC107987425 NDUFA6 ST6GAL1 IFI6 IKZF3 ACVR1B MID2 IL22RA2 CES1 ABHD2 KSR1 MAGED1 BEX4 KRT17 LTBP2 PRC1 CREB5 TSLIG3A GOLPH3L CTSV CRB2 KHDRBS3 ELOVL6 SDC1 NSF HDAC10 DCPH1 EHD3 ZNF443 LBR LRRK2 IL6 RADX TNNT1 GSTT1 GCNT3 LMTK3 IL1RAP FCN1 EMILIN1 RALGDS RRM2 COL6A3 ERCC1 TBC1D9 DHRS9 IRAG2 RGS20 GJB2 IFIT1 CEMIP2 PRSS23 POMC APBB1 EGFL7 TNIP3 PRKAA1 CALHM1 KITLG C12orf57 RNF128 BEX3 TUBA8 CD79B HLX AP2A2 HLA-B CCN3 THBS3 ZNF772 SPATA20 CYP27B1 PTGDS CSRP2 ALOX15 NLRP12 MDK COL5A3 RGS14 SAMD9L AKAP3 HJURP OAS1 MS4A4A THBD SIGLEC7 BCL2L11 IGFBP2 ME1 TPM2 NMB GALNT12 GPR162 ARL4C ARHGEF17 GPRIN3 PPA1 CDC20 PCDH1 FBXO32 MOCOS PAPLN PLEKHG3 C12orf75 XAF1 CAMSAP1 ECE1 CDH1 TNFSF8 TRIM31 FAR2 IARS1 CENPQ SLC24A4 LYPD3 GDF15 S1PR5 LHFPL2 CLEC4A ABI3 CX3CL1 MTHFD1 ACTG2 DUSP2 RCSD1 NRCAM MS4A14 THOC5 EXOSC6 FOS ATP9A SPINK1 HSPG2 TIFAB ATF6B CDC42EP1 INHBA ANTXR2 SHCBP1 LOC102723996 ZNF600 STX2 H1-2 TNFRSF10D UNC13A MGST1 HR SASH3 TMT1B FAIM SLC29A3 SELENOM CELSR2 ZFP90 RAB3D SLC2A3 P2RY6 VWCE TNFRSF4 MCOLN3 AHNAK2 KCNQ1 PLA2G7 FFAR4 KIF2C SLCO4C1 GOLGA8A S100B MELK ST3GAL2 CCDC85B CTSS PLXNA2 IL4I1 ATG2A PIM3 ZNF229 DOP1B RGPD8 MICAL3 EOGT COLEC12 SYNGR1 ADAMDEC1 UBE2C ARHGEF12 KLK4 CD151 CXCL8 GRB10 ANO10 GFRA2 TM2D3 CBLIF SCD5 HFE LCP2 TSPAN33 TMEM45B SAPCD2 TNFSF18 BBLN PDPN SPATA13 PLA2G5 ABCA6 REG1A KLHDC8B MYBL2 CCDC170 FAM43A CD40 RNF144B MEGF6 UBD RETREG1 ITGB8 GPR155 RIN2 FCER2 WDR81 CIRSR EGLN3 HLA-DRB1 PRAG1 XPOT GIMAP8 SEMA6B MYORG TYMP ATF3 OSBPL5 A4GALT ATG9B TNFSF13 MICB P3H2 PHLDA3 LILRA2 S1PR1 TNFRSF21 SLC25A23 RCAN1 PRUNE2 ST18 FCGR2C GPD1 COL7A1 LGALS2 CD1C CD1B S1PR3 TMEM176B BMP1 GPR68 LOC107987462 HBD HAVCR1 DCTN5 SLC29A1 B3GNT5 SKAP1 ARID5B DST CAPN2 CASS4 OLFML2B TSPYL2 LYNX1 MBOAT7 PRG2 NPIPB2 IFITM1 MLKL CSPG4 GCLM SPINDOC B3GNT7 FPR2 APOE NFE2 ELL2 FAM135B LILRB2 ZCCHC24 ABAT TIPE3 KLHL6 NHSL3 SELENOP STAB1 INPP5B GKN1 MT2A NEFL SQLE MBNL2 CORO1A HPGDS CCNA1 SHISA4 RNF145 KCNE3 TRIM33 NEFH SYT11 ADAM28 NES HOPX PPP2R3A PAG1 IRF4 TADA2A SLC39A14 RGL3 RAB32 RASA4 NTNG2 MS4A6A ZNF610 GPANK1 RNF5 FCMR WDR62 SLC44A2 HLA-F FRMPD2 CEP70 TRIM26 TLR8 ANKRD22 SIGLEC12 SPARC ALDH2 CKAP4 GPR35 FNDC5 ECHDC3 DPYSL3 CR1 TRIM74 EPN2 SYNPO MFNG NOP53 FZD1 EPSTI1 CYP1B1 H6PD APOC1 ABCA1 FN3K ST6GALNAC4 ALB LRP5 ZMYND8 THNSL2 FBXW11 FJX1 CMPK2 CR2 NR4A3 TSPAN15 CCND2 CCL19 DIXDC1 METRN PAK1 FOLR2 ANKH BASP1 LRP12 SIPA1L1 CTSA PLS3 PMP22 BMF ZNF215 MOSPD1 APEX2 TIE1 PCED1B COLQ ZNF467 MRC2 RAB11FIP5 EEIG1 MRM1 PALM2AKAP2 PDXDC1 FPR3 P2RX7 TMEM74B CPA3 DUSP14 AKR1B1 RASGEF1B SPON2 F11R TNFSF10 ETV3 ABCG2 LY86 NFKBIA MARCO ADA IL18R1 ST6GALNAC6 LGALS3BP SOCS3 ENHO PHETA1 GGTA1 IL1R1 CDK18 APBB2 ETNK2 ATP2B2 TMTC2 ZNF528 MLPH SPINK6 CADM3 ATG13 CD36 INKA2 CCL13 ELK3 IFITM3 MLXIPL BRD2 GPR183 CCL17 HLA-C FAM3B OBSL1 SDC2 SUCNR1 PDPR EVL HSPA6 RPA2 PMFBP1 JUND NT5C3B PRKACB TGFA NFATC2 ALPK3 FCGR2A ICAM1 LAMB3 KIAA1210 IKZF2 SNX10 ARSD CDCP1 NQO1 CSF1 HLA-DRB4 SEZ6L2 CTH PXK CCL23 NFE2L3 RUBCNL AP1M2 GPC4 TBXAS1 DCSTAMP ARHGAP31 NSMF AK4 PPP2R2B RNH1 KIAA1755 CDCA3 JCAD FKBP4 SEMA4B EIF5A2 ATP6V0D2 F3 GM2A MICA CECR2 LTA4H ZC3H12C SLAMF1 MMP12 SLC6A12 ACVRL1 MSMO1 PAM S100A4 FOXQ1 AGRN CYP4F22 LILRB4 TJP2 WLS COG5 BLVRB CX3CR1 TSC22D3 ELOVL5 KLHDC7B CAMK2D DUSP5 TBCEL SPC24 RHBDD2 FCGR3A GTSE1 COL23A1 NR4A2 NOTCH1 CYGB TMTC1 FABP4 DNAAF19 ABLIM1 SIGLEC16 LIMA1 PARP15 ATP10A ISG20 FZD2 CA11 HAVCR2 CXCL16 KDM5D SELL NAAA PSD3 ACE LIPF ARHGAP5 SNRNP25 PGC B3GALNT1 IL7R C1S CD82 PKD1L1 TSC22D1 FGA ARMC9 YPEL4 ABCC1 BIRC5 RPL9 TESPA1 PLPP3 AHR PLEKHG4 RDH10 RIMBP3 CERS4 FCHO2 PF4 CD79A ITK FCGR2B GPD1L HLA-DRA MX1 TUBA1A H1-4 HLA-DMB KCNC3 OGT ZSCAN18 CHST15 MARCKSL1 CPVL DTNB FUT8 FAM186B ZNF532 TNFSF14 TPX2 DDO CCNF AKAP5 VWF ALCAM SORT1 MIMS2 PPP1R11 DNAJB9 TRAF3IP3 ROBO4 TMSB4Y JCHAIN RTL5 OLFML3 SH3TC1 ANXA6 CFP SPTBN1 LOC107984156 SERINC2 C3 ARHGEF10L TUBB6 ICOSLG FHOD1 CST7 FAM111B COL1A1 IPCEF1 TMEM71 SLC7A8 ENO2 ARFGEF3 GUCY1B1 STMN1 LSR VNN1 RRAD STAC2 UBALD2 STEAP1 CAPRIN2 TNS1 PRSS57 CCL18 COL14A1 MAP3K7CL FAM107B MS4A1 PRMT2IP ZNF814 VSTM2L SLC40A1 KIF18B RPS6KA2 CHAC1 CLC MADD NUDT12 BRSK2 JDP2 FCRLB ARL17A TMEM150B FYB1 RMDN3 KGD4 SLC71A2 GTF2H2 SLC7A1 CTAG2 TDRD3 ACOT1 AGR2 KANK1 CDK1 ARRDC4 IDO1 PRR5 HLA-DQA1 GIMAP1 ZIK1 GIMAP4 TRIM16 EMILIN2 C19orf38 CD163 PIK3IP1 BCAR1 ADORA2B LST1 ZSCAN26 KLF13 SIGLEC1 DPP4 ADA2 ABTB1 LZTS3 PCSK4 CHMP4C CDC42EP3 ADGRG6 BIN2 RPIA PIP4P2 GPR161 AMDHD1 NDFIP2 RAB30 FGR MYO1D GADD45A TBL2 LRRC25 SERPINH1 PRDX2 SPAG5 SLC39A10 ST8SIA4 PLD1 CACNB3 RPS4Y1 CXCR1 BEAN1 CALHM6 SLC41A2 PSAT1 SORL1 PLA2G4C PROS1 PRDM1 DBP SIGLEC6 LRP8 GUCA1A KLF4 ABRACL CYFIP1 SHB PUDP KIF2A NLRC4 CCL4L1 PAQR5 SLC7A5 LAYN MKI67 PGM2L1 CLDN23 SH3PXD2B KCNE1 PALLD NIPA2 KLF7 GBP1 CD14 WASHC2C EIF1B DDX11 MPO
